Paper: PMC10777859
Source: Rummagene, which extracts columns of genes from supplementary tables. Genes are given as human symbols even where the study used another organism, and not in the table's order.

Column: ijgm-17-37.nxml--Unnamed_0
Caption: pathogenic variant. Finally, no variants were detected in samples 1, 2, 3,7,14, and 15 (**Table 4**)  Confirmed Variants Details Among Samples–SF3B1NM_004119.2c.1807T>CNM_004119.2c.2501G>AFLT3FLT3FLT3IDH1FLT3TET2JAK2
Genes (11): CALR, FLT3, IDH1, IDH2, JAK2, KMT2A, MPL, NPM1, SF3B1, TET2, TP53

Column: ijgm-17-37.nxml--Gene
Genes (5): FLT3, IDH1, JAK2, SF3B1, TET2
